Paper: PMC13569458
Source: Rummagene, which extracts columns of genes from supplementary tables. Genes are given as human symbols even where the study used another organism, and not in the table's order.

Column: 41380_2026_3666_MOESM1_ESM.docx-1-Nearest_Gene
Genes (7): SIPA1L2, CIAPIN1, WARS2, MTHFD2L, SNX25, DCC, PALMD
